Paper: PMC3327327
Gene lists read by software from the paper's tables and supplementary files (Rummagene). Names were converted to human gene symbols, whatever the organism studied; row order is not kept.

Column: supp_E11-10-0849_CombinedSupMats.pdf-0-Symbol
Caption: Supplemental Materials
Genes (18): CXCL1 PLAUR MMP1 PTGS2 FGF2 PLK1 ETS1 HMMR CD44 IL13RA2 BUB1 MET IFNLR1 CCNB2 EREG FEN1 IL1B MMP10

Column: 1569.nxml--Unnamed_0
Caption: G2/M cell cycle checkpoints were among the most highly increased genes, as listed in **Table 1**  Suppressors of SLGA that are inhibited by autocrine TGF-β signalingGene symbolASPMAURKBBUB1BUB1BCCNA2CCNB2CDC2/CDK1CDCA1CENPADLG7/HURPGTSE1HCAP-GKIF14KIF18AKIF20AKIF23KIF2CKIF4AKNTC2NEK2SPBC25STK6/AURATTKUBE2CZWINT
Genes (21): TTK KIF4A UBE2C KIF23 KIF2C NEK2 KIF18A CCNA2 BUB1 BUB1B NUF2 CCNB2 ZWINT KIF20A NDC80 ASPM CENPA AURKB KIF14 GTSE1 SPC25
